Paper: PMC5340971
Gene lists read by software from the paper's tables and supplementary files (Rummagene). Names were converted to human gene symbols, whatever the organism studied; row order is not kept.

Column: supp_gr.210740.116_Supplement_Table_S2.xlsx-Sheet1-Ensembl_Gene_ID
Caption: Supplemental Material
Genes (45): ALDOC, ATP1B1, ATP6V1H, B2M, CAMK2N1, CNOT6L, CPE, CSNK2B, CST3, CYFIP2, EEF1A1, FABP5, GABRA3, GPM6A, GPM6B, GRIA2, IP6K2, ITM2B, MAP2, MIF, NDRG4, NDUFB9, NPTN, PPP3CA, PRNP, PSAP, PTK2B, REC114, RPL13A, RPS11, RPS24, SELENOT, SERINC1, SLC1A2, SMIM14, SNAP91, SPARC, SPARCL1, TAGLN3, TMBIM6, TPT1, TSC22D1, TUBA1B, VAMP4, YWHAG
